Paper: PMC10808501
Gene lists read by software from the paper's tables and supplementary files (Rummagene). Names were converted to human gene symbols, whatever the organism studied; row order is not kept.

Column: Data_Sheet_1.PDF-4-Unnamed_0
Genes (8): ATP5PF BAG6 C6orf47 F2 F3 F5 F7 PRB3
